Paper: PMC5874888
Gene lists read by software from the paper's tables and supplementary files (Rummagene). Names were converted to human gene symbols, whatever the organism studied; row order is not kept.

Column: bioengineering-05-00022.nxml--Gene
Caption: The amounts of all anabolic rate-limiting enzymes are increased while catabolic enzymes are unchanged (**Table 1**)  Rate limiting enzymes for central metabolic pathways and the ration of their expression in 3D spheroids compared to 2D exponential growth. n.d. not detectedHK2PYGBPFKLPKMG6PDGFPT1IDH2 & 3CADPRPS1FASNACAA1CRATALTASNSGOT1MAT1GLUD8.37SHMTMTRPYCR1 & 2PHGDHPAHCPSMDHFD1
Genes (18): ACAA1, ASNS, CAD, CRAT, FASN, G6PD, GFPT1, GLUD1, GOT1, GPT, HK2, MTR, PAH, PFKL, PHGDH, PKM, PRPS1, PYGB
